Source: Rummagene, which extracts columns of genes from supplementary tables. Genes are given as human symbols even where the study used another organism, and not in the table's order.

Genes (17): ADAMTS3 ADAMTSL4 BGN COL21A1 COL3A1 COL5A2 COL6A3 DCN DPP4 MMP16 MMP2 MMP24 MMP7 TGFB2 TGFBI TIMP2 VCAN
Column: jir-17-5871.nxml-Table_1-ECM-Related_Genes; jir-17-5871.nxml-Table_1-ECM-Related_Genes_1

Paper: PMC11370762
